Paper: PMC2755240
Source: Rummagene, which extracts columns of genes from supplementary tables. Genes are given as human symbols even where the study used another organism, and not in the table's order.

Column: v1.xml-Table_4-LNCaP_biomarkers
Genes (7): ACP3 KLK3 MMP7 PIP MME APOD RTN4

Column: v1.xml-Table_6-Elevated_in_LNCaP_cells_vs_PC-3_cells
Genes (11): APOD IFI27 HGD KIF1A ACP3 TRPM8 ALDH3B2 GHR MMP7 AKR1C2 SMN1

Column: v1.xml-Table_6-Elevated_in_primary_tumors_vs_metastatic_tumors
Genes (7): HGD CDC50B GHR KRT18 ANXA3 TRPM8 ACP3

Column: v1.xml-Table_6-Elevated_in_metastatic_tumors_vs_primary_tumors
Genes (10): MMP9 SMN1 PLOD2 UGT2B15 CHN1 APOE RFTN1 CDH11 AKR1C2 IFI30
